Source: Rummagene, which extracts columns of genes from supplementary tables. Genes are given as human symbols even where the study used another organism, and not in the table's order.

Genes (83): ADD1, ADD2, ADD3, AQP1, AQP2, AQP3, AQP4, AQP5, AQP6, AVPR2, CACNA1A, CAV1, CCL5, CGA, CHGA, COCH, CTLA4, DEFB1, DIAPH1, DTNA, ESR1, ESR2, FCHO1, FCHO2, FLNA, GJB3, GJB6, GPX1, HCFC1, HLA-A, HLA-B, HLA-C, HLA-DQA1, HLA-DRB1, HSPA1A, IFNG, IL1A, IL1B, KCNA1, KCNE1, KCNE3, KCNQ4, LTF, MICA, MIF, MRPS12, MTHFR, MTNR1B, MTR, MTRR, NAGA, NDUFS2, NFKB1, NOS2, NOS3, NOTCH3, NPR1, NPR2, NPR3, PARP1, PON1, PON2, POU4F3, PTPN22, REL, SIK1, SLC12A2, SLC1A3, SLC26A4, SLC8A1, SOD2, TFB1M, TIMCC, TLR10, TLR3, TLR4, TLR7, TLR8, TNF, TNFAIP3, TNIP1, VHL, WFS1
Column: pone.0182592.s001.docx-0-Gene_symbol
Caption: novel MD associated genes, from which we accessed 84 genes, which are provided in **S1 Table**  Genes associated with Menière’s disease and their Ensembl IDs, sources.(DOCX)  Click here for additional data file

Genes (43): AR, CASP3, CCL2, CCL4, CCND1, CCR5, CD276, CD4, CD40, CD80, CD86, CSF2, CXCL1, CXCL10, CXCL8, CXCL9, FOS, FOXP3, GPX4, GPX5, HLA-DRB5, ICAM1, IL10, IL18, IL1R1, IL2, IL2RA, IL6, IRF7, KCNA4, KCNA5, KCNQ1, MMP9, MYD88, NFKBIA, NOTCH2, PTGS2, RELA, STAT3, TLR2, TLR9, TNFRSF1A, VCAM1
Column: pone.0182592.s004.docx-0-Gene_symbol
Caption: the thresholds of MIS and MES, respectively, yielding the 43 inferred genes listed in **S4 Table**  The 43 inferred genes with probabilities higher than 1E-05, permutation FDRs less than 0.05, MISs greater than or equal to 900 and MESs larger than 0.8.(DOCX)  Click here for additional data file

Paper: PMC5546581
